Source: Rummagene, which extracts columns of genes from supplementary tables. Genes are given as human symbols even where the study used another organism, and not in the table's order.

Genes (10): MAFK, CEBPB, TCF7L2, TEAD4, YY1, E2F1, STAT3, FOXA2, MAFF, TBL1XR1
Column: 12977_2016_Article_301.nxml--HERV-W
Caption: score (ranging from 800 to 1000) were considered to be the most reliable (Table **4**)  HERV-W genomic context: transcription factor (TF) binding sitesPOLR2AE2F1CTCFchr4:8424096–8424592TFAP2Cchr6:52783244–52783462chr6:52784270–52784579STAT3chr6:85427862–85428118TCF7L2chr7:107981308–107981897YY1FOXA1GATA3chr10:62796837–62797697GATA1chr10:86285572–86285911chr10:86285647–86285793chr10:86284785–86285185TAL1chr10:97480630–97480810MAFKchr21:20131977–20132464

Genes (12): FOXA1, TFAP2C, YY1, POLR2A, STAT3, E2F1, TAL1, TCF7L2, GATA1, CTCF, MAFK, GATA3
Column: 12977_2016_Article_301.nxml--TF_recognized

Paper: PMC5016936
